Paper: PMC12884779 (part 1 of 2)
Gene lists read by software from the paper's tables and supplementary files (Rummagene). Names were converted to human gene symbols, whatever the organism studied; row order is not kept.

Column: ADVS-13-e14502-s003.csv--Table_S3
Genes (1417): A2M, ABL2, ACP1, ACSL3, ACTB, ACTG1, ADA2, ADAP2, ADAR, ADGRE5, ADGRG1, ADORA2A, AEBP1, AHCY, AHCYL2, AHR, AIF1, AKAP12, AKNA, AKR1A1, ALDH2, ALDOA, ALG5, ALOX5AP, AMD1, ANO6, ANTXR2, ANXA1, ANXA11, ANXA2, ANXA5, ANXA6, ANXA7, AOC1, AP1B1, AP1S2, AP2S1, AP3D1, APLP2, APOBEC3C, APOBEC3G, APOC1, APOD, APOE, APOL6, APP, APPL1, ARCN1, ARF4, ARFGAP3, ARHGAP18, ARHGAP22, ARHGAP5, ARHGEF2, ARHGEF3, ARL4C, ARPC1A, ARPC1B, ARPC3, ARPC5, ARPP19, ARRB2, ARSA, ASAH1, ASAP1, ASPH, ATF4, ATF5, ATG3, ATOX1, ATP1A1, ATP1B1, ATP1B3, ATP2A2, ATP5F1A, ATP5F1B, ATP5MC2, ATP5MC3, ATP5ME, ATP5MF, ATP5MJ, ATP5PF, ATP5PO, ATP6AP1, ATP6AP2, ATP6V0B, ATP6V0C, ATP6V0E1, ATP6V1B2, ATP6V1F, ATRAID, AZIN1, B4GALT1, BACC1, BACE2, BANK1, BASP1, BAZ1A, BCAN, BCAP31, BCL11A, BCL2A1, BCL2L11, BCL2L14, BCL9L, BEX3, BHLHE40, BIRC2, BIRC3, BLNK, BLVRA, BMP2K, BNIP3L, BPNT2, BRI3, BSCL2, BSG, BTG1, BTG2, BTN3A2, BUD23, BUD31, BZW2, C11orf24, C12orf57, C19orf53, C1QA, C1QB, C1QBP, C1orf162, C1orf21, C3AR1, C5AR1, C6orf62, C8orf33, CABLES1, CALD1, CALHM6, CALM2, CALR, CALU, CANX, CAPG, CAPZA2, CAPZB, CARD16, CASP1, CASP7, CAST, CAV1, CAV2, CBX1, CBX3, CCDC142, CCDC186, CCDC50, CCDC69, CCDC88A, CCL19, CCL22, CCL5, CCNB1IP1, CCND1, CCND2, CCNG1, CCNG2, CCR1, CCR2, CCR5, CCR7, CCT2, CCT3, CCT4, CCT6A, CCT7, CD14, CD163, CD2, CD200, CD22, CD247, CD27, CD274, CD300A, CD37, CD38, CD3D, CD3E, CD3G, CD4, CD40, CD44, CD46, CD48, CD52, CD59, CD63, CD68, CD69, CD7, CD74, CD79A, CD79B, CD81, CD83, CD84, CD86, CD8A, CD9, CD93, CD96, CDC42, CDH19, CDK2AP1, CDK4, CDK6, CDKN1A, CEBPB, CEBPD, CELF2, CEP350, CERS6, CFD, CFLAR, CFP, CHCHD10, CHCHD2, CHCHD6, CHD3, CHD6, CHMP3, CHP1, CIRBP, CKAP4, CLCN3, CLEC2B, CLEC7A, CLIC2, CLPTM1L, CLTC, CMTM6, CNDP2, CNIH4, CNP, CNPY2, CNPY3, COL1A2, COL6A1, COPE, COPS6, CORO1A, COTL1, COX20, COX5A, COX5B, COX6C, COX7A2, COX7A2L, COX8A, COXFA4, COXFA4L2, CPEB4, CPNE5, CPVL, CR2, CREB3L2, CREG1, CRELD2, CRIP1, CRIP2, CRTAP, CRYAB, CSDE1, CSF1R, CSF2RA, CSNK1E, CSNK2A2, CST3, CST7, CSTA, CSTB, CTDSP2, CTHRC1, CTNNA1, CTNNB1, CTSA, CTSB, CTSC, CTSD, CTSH, CTSK, CTSL, CTSS, CTSW, CUTA, CXCL10, CXCL13, CXCL16, CXCL9, CXCR4, CXCR6, CXXC5, CYB561A3, CYB5R3, CYBA, CYBB, CYC1, CYRIA, CYRIB, CYTH1, CYTIP, DAB2, DAD1, DAPP1, DBI, DBNL, DCAF6, DCT, DCUN1D5, DDOST, DDT, DDX1, DENND2D, DENND5A, DENND5B, DERL1, DERL3, DNAJA1, DNAJB1, DNAJB11, DNAJB6, DNAJB9, DNAJC1, DNAJC3, DPYSL2, DRAP1, DSE, DST, DSTN, DTX3L, DUSP1, DUSP2, DUSP4, DUSP5, DUSP6, DYNLL2, EAF2, EBI3, EDEM1, EDF1, EDNRB, EEF1A1, EEF1B2, EEF1D, EEF2, EFHD2, EI24, EIF1, EIF1AX, EIF2AK1, EIF2AK2, EIF3B, EIF3D, EIF3E, EIF3H, EIF3I, EIF3K, EIF3L, EIF3M, EIF4B, EIF4G2, EIF4H, EIF5, EIF5A, EIF5B, EIF6, ELF1, ELL2, ELOC, EMB, EMC10, EMC4, EMC7, EMILIN2, EMP1, EMP3, ENAH, ENG, ENO1, ENY2, EPSTI1, ERBB3, ERGIC2, ERGIC3, ERICH1, ERLEC1, ERP29, ESYT2, ETS1, ETV1, ETV3, ETV5, ETV6, EVI2A, EVI2B, EVL, EZR, F11R, F13A1, FAAP20, FABP7, FAM3C, FBH1, FBL, FBXL18, FBXO32, FBXO7, FBXW5, FBXW7, FCER1G, FCER2, FCGR1A, FCGR2A, FCGR2B, FCGR3A, FCGRT, FCHSD2, FCMR, FCN1, FCRL5, FCRLA, FGL2, FGR, FIS1, FKBP11, FKBP1A, FKBP2, FKBP5, FKBP9, FLOT1, FLOT2, FLT3, FMN1, FN1, FNBP1, FNDC3B, FOS, FPR1, FPR3, FSCN1, FSTL1, FTH1, FTL, FXR1, FYB1, FYN, FYTTD1, GABARAPL2, GABBR1, GADD45B, GAPDH, GAS6, GAS7, GBP1, GBP2, GBP4, GBP5, GDF15, GDI2, GGA2, GGCT, GIMAP4, GIMAP5, GIMAP7, GLCCI1, GLIPR1, GLIPR2, GLO1, GLS, GLUL, GM2A, GNAI2, GNAS, GNB2, GNG12, GNG5, GNG7, GNL3, GNLY, GNS, GPAA1, GPBP1, GPI, GPM6B, GPNMB, GPR137B, GPR157, GPR183, GPR37, GPX1, GPX4, GRB2, GRINA, GRK3, GRN, GRSF1, GSN, GSTO1, GSTP1, GUK1, GUSB, GZMA, GZMB, GZMH, GZMK, H1-0, H1-10, H1-2, H2AZ1, H2BC12, H6PD, HCK, HCST, HDAC2, HDDC2, HDGF, HDLBP, HERC5, HERPUD1, HEXB, HIF1A, HIGD2A, HINT1, HLA-DMA, HLA-DMB, HLA-DOA, HLA-DPA1, HLA-DPB1, HLA-DQA1, HLA-DQB1, HLA-DRA, HLA-DRB1, HLA-DRB5, HLA-F, HM13, HMG20B, HMGA1, HMGB1, HMGB2, HMGN3, HNRNPAB, HSBP1, HSD17B12, HSF1, HSH2D, HSP90AA1, HSP90AB1, HSP90B1, HSPA1A, HSPA1B, HSPA5, HSPA8, HSPB1, HSPD1, HSPE1, HSPE1-MOB4, HSPH1, HVCN1, HYOU1, ICAM1, ICOSLG, ID2, IDO1, IER2, IER3, IFI16, IFI27, IFI30, IFI44, IFI44L, IFI6, IFIT1, IFIT3, IFITM1, IFITM2, IFITM3, IFNAR1, IFNAR2, IFNGR1, IFNGR2, IFT25, IGFBP2, IGFBP3, IGFBP5, IGSF3, IGSF6, IL13RA1, IL2RB, IL2RG, IL32, IL4I1, IL6R, IL7R, IMPDH2, IPO5, IPO7, IRF1, IRF2BP2, IRF4, IRF7, IRF8, ISG15, ISG20, ITGAL, ITGB1BP1, ITGB2, ITM2A, ITM2B, ITM2C, JAK1, JCHAIN, JTB, JUN, JUNB, KCNA5, KCNN3, KCTD12, KDELR1, KDELR2, KDM2B, KDM3A, KDSR, KHDRBS1, KHSRP, KIF2A, KLF2, KLF6, KLRD1, KLRK1, KMT5B, KRT10, LAD1, LAG3, LAIR1, LAMP1, LAMP2, LAMP3, LAMTOR1, LAMTOR4, LAMTOR5, LAP3, LAPTM4A, LAPTM4B, LAPTM5, LASP1, LAT, LAX1, LCK, LCP1, LCP2, LDHA, LDHB, LGALS1, LGALS12, LGALS2, LGALS3, LGALS3BP, LGALS9, LILRA4, LILRA6, LILRB2, LIMCH1, LIME1, LIMS1, LITAF, LMAN1, LMAN2, LMNA, LMNB1, LPIN2, LRP1, LRPPRC, LRRC25, LRRD1, LRRFIP1, LSM4, LSM5, LSP1, LST1, LTA4H, LTAP1, LTB, LY6E, LY75, LY75-CD302, LYN, LYST, LYZ, MACROH2A1, MAFB, MAGED1, MAGED2, MALT1, MAN1A1, MAN2B1, MANF, MAP2K2, MAP3K13, MAP3K14, MAP4, MAP4K4, MAPKAPK2, MARCKSL1, MCAM, MCFD2, MCL1, MDH2, MDK, MED13L, MEF2C, MET, METRNL, METTL9, MFF, MFSD1, MFSD12, MGAT1, MGLL, MGP, MGST3, MIA, MICAL1, MIF, MIMS2, MITF, MLANA, MLEC, MMP2, MNDA, MOB1A, MORF4L2, MPEG1, MRFAP1, MRPL21, MRPL33, MRPL51, MRPS24, MRPS33, MS4A1, MS4A4A, MS4A6A, MS4A7, MSR1, MT2A, MTCH2, MTDH, MTPN, MVP, MX1, MX2, MYC, MYCBP2, MYDGF, MYL12A, MYL6, MYO10, MYO1G, MYO5A, MZB1, MZT2B, NABP1, NAGK, NAMPT, NANS, NAP1L1, NAV1, NAXE, NCCRP1, NCF2, NCOA4, NDE1, NDRG1, NDUFA11, NDUFA5, NDUFAF3, NDUFAF8, NDUFB2, NDUFB4, NDUFB7, NDUFB9, NDUFC1, NDUFC2, NDUFS3, NDUFS5, NDUFS8, NDUFV1, NECAP2, NEDD4L, NELFE, NENF, NET1, NFE2L2, NFIA, NFKB1, NFKBIA, NHP2, NIBAN1, NINJ1, NKG7, NME1, NME1-NME2, NMI, NMRK1, NMT1, NOL7, NOP53, NOP56, NPC2, NPM1, NR4A3, NRP2, NSG1, NT5C3A, NUB1, NUCB2, NUCKS1, NUCLEOLIN, NUDT3, NUP62, NXPE3, OAS1, OAS2, OAS3, OASL, OAZ1, OGFRL1, OPN3, OPTN, ORAI2, OS9, OSBPL1A, OST4, OSTC, OSTF1, P4HA1, P4HB, PABPC1, PABPC4, PAICS, PAK1, PALM2AKAP2, PARP14, PARP8, PARP9, PBXIP1, PCBP1, PCDH7, PDAP1, PDCD5, PDIA3, PDIA4, PDIA6, PDK1, PEA15, PEBP1, PEG10, PFN1, PGK1, PGRMC1, PHB2, PHC2, PHF11, PHLDA1, PICALM, PIGT, PIK3AP1, PIK3IP1, PILRA, PIM2, PIM3, PITPNA, PKM, PLAAT4, PLAC8, PLAUR, PLCG2, PLD3, PLEK, PLEK2, PLEKHO1, PLIN2, PLIN3, PLOD3, PLP1, PLP2, PLPP5, PLSCR1, PLTP, PLXDC2, PLXNC1, PMEL, PMP22, PNRC1, POGLUT1, POLR1D, POLR2E, POLR2I, POLR2J, POLR2K, POLR2L, POSTN, POU2AF1, POU2F2, PPA1, PPDPF, PPFIBP1, PPIA, PPIB, PPM1K, PPP1R14B, PPP2R5C, PPT1, PRAME, PRCP, PRDM1, PRDX1, PRDX2, PRDX4, PRDX6, PREX1, PRF1, PRKAR2A, PRKCB, PRKCH, PRKCSH, PRRC2C, PSAP, PSMA2, PSMB4, PSMB5, PSMB9, PSMD8, PSME1, PSME2, PTAFR, PTDSS1, PTK2B, PTMS, PTP4A1, PTPN1, PTPN2, PTPN6, PTPRCAP, PTPRE, PTPRZ1, PTTG1IP, PUF60, PYCARD, PYURF, QKI, RAB10, RAB11A, RAB13, RAB1A, RAB27A, RAB29, RAB2A, RAB31, RAB6A, RAB7A, RAB8B, RAB9A, RABAC1, RAC1, RALA, RALGPS2, RAP2B, RARRES2, RASSF2, RASSF4, RASSF5, RBM3, RBPJ, RDX, REL, RELB, REPIN1, RESF1, RFTN1, RFX5, RGS1, RGS10, RGS11, RGS12, RGS19, RGS2, RHEB, RHOA, RHOBTB3, RHOG, RHOQ, RIPOR2, RNASE1, RNASE11, RNASE6, RNASET2, RNF130, RNF149, RNF19B, RNF213, RNH1, RO60, ROCK2, ROMO1, RPL10, RPL10A, RPL12, RPL13A, RPL14, RPL15, RPL17, RPL18, RPL18A, RPL22, RPL22L1, RPL23A, RPL24, RPL29, RPL3, RPL31, RPL32, RPL36, RPL37A, RPL4, RPL41, RPL5, RPL7L1, RPL8, RPL9, RPLP0, RPN1, RPN2, RPS10, RPS12, RPS15, RPS16, RPS17, RPS18, RPS19, RPS2, RPS20, RPS21, RPS23, RPS25, RPS27, RPS27A, RPS27L, RPS28, RPS3, RPS3A, RPS4Y1, RPS5, RPS7, RPS8, RPS9, RPSA, RRAGC, RRBP1, RSAD2, RSRP1, RTN4, RUFY3, RUNX3, S100A1, S100A10, S100A11, S100A13, S100A16, S100A4, S100A6, S100A8, S100A9, S100B, SAMD9, SAMD9L, SAMHD1, SAMSN1, SARAF, SAT1, SBDS, SBNO2, SCARB2, SCD, SDC1, SDC3, SDCBP, SDF2L1, SEC11A, SEC11C, SEC13, SEC14L1, SEC31A, SEC61A1, SEC61B, SEC61G, SEC62, SEC63, SEL1L, SEL1L3, SELENOK, SELENOS, SELENOW, SELL, SEM1, SERF2, SERP1, SERPINA1, SERPINB1, SERPINB11, SERPINE2, SERPINF1, SERPING1, SERPINH1, SERTAD2, SESN3, SF3B6, SFT2D1, SGCE, SGK1, SH3BGRL, SHISA5, SIAH2, SINHCAF, SIRPA, SKAP2, SKP1, SLA, SLAMF6, SLAMF7, SLC11A1, SLC15A3, SLC16A3, SLC1A4, SLC1A5, SLC25A3, SLC25A5, SLC2A1, SLC2A3, SLC38A10, SLC38A2, SLC39A6, SLC3A2, SLC44A1, SLC6A8, SLC8A1, SLCO5A1, SLFN5, SLIRP, SMARCA4, SMARCC1, SMCHD1, SMIM14, SMIM30, SMS, SNCA, SND1, SNN, SNRPD2, SNRPE, SNU13, SNX11, SNX3, SNX6, SOD1, SOD2, SORT1, SOX10, SOX4, SP100, SP110, SPARC, SPARCL1, SPATS2, SPCS1, SPCS2, SPCS3, SPI1, SPIB, SPN, SPOCK2, SPOP, SPP1, SPPL2A, SPRY2, SPRY4, SPTBN1, SQSTM1, SRGN, SRM, SRP72, SRPRA, SRPRB, SRPX, SSBP1, SSR1, SSR2, SSR3, SSR4, ST13, ST3GAL5, ST3GAL6, ST6GAL1, ST6GALNAC4, ST8SIA4, STAB1, STARD7, STAT1, STAT2, STK17A, STK4, STMN1, STMP1, STOM, STT3A, STX7, STXBP1, SUB1, SULF2, SUMF2, SWAP70, SYAP1, SYK, SYNE2, SYNGR1, SYNGR2, SYNPO, SYNPO2, SYPL1, TAF1D, TAGLN2, TALDO1, TANK, TAOK3, TAP1, TAPBP, TAX1BP1, TBC1D10C, TBC1D4, TBC1D7, TBC1D9B, TBCA, TBXAS1, TCEAL4, TCEAL9, TCF3, TCF4, TCF7, TENT5C, TFAP2A, TFG, TFRC, TGFBI, TGOLN2, THEMIS2, TIFAB, TIGIT, TIMM13, TIMP1, TIMP2, TIMP3, TKT, TM9SF2, TMCC3, TMCO1, TMED10, TMED2, TMED4, TMED9, TMEM123, TMEM147, TMEM14C, TMEM176A, TMEM176B, TMEM205, TMEM208, TMEM230, TMEM248, TMEM258, TMEM59, TMEM87A, TMSB10, TMT1A, TMX4, TNFAIP2, TNFAIP3, TNFRSF17, TNFRSF1A, TNFRSF1B, TNFSF10, TNFSF13, TNFSF13B, TOMM20, TOMM6, TOMM7, TOP1, TOP1MT, TPD52, TPI1, TPM3, TPM4, TPP1, TRAF1, TRAFD1, TRAM1, TRIB1, TRIB2, TRIM2, TRIM22, TRIM28, TRIP10, TRIP6, TSC22D1, TSC22D3, TSN, TSPAN13, TSPAN3, TSPAN31, TSPAN33, TSPO, TTC3, TTC31, TUBA1A, TUBA1B, TUBA1C, TUBB, TUBB1, TUBB4B, TUBB6, TWF1, TXN, TXNDC11, TXNDC15, TXNIP, TXNL4A, TYMP, TYR, TYROBP, UBE2E3, UBE2H, UBE2J1, UBE2L6, UBE2M, UBE2R2, UBL3, UBL5, UBXN6, UFC1, UFM1, UGCG, UNC93B1, UPP1, UQCC5, UQCR11, UQCRB, UQCRH, UQCRQ, USO1, USP12, USP22, UTRN, UVRAG, VAMP3, VAMP8, VASP, VAT1, VCAN, VDAC2, VEGFA, VEGFB, VGF, VIM, VKORC1, VMP1, VOPP1, VPREB3, VPS35, VSIG4, VSIR, WARS1, WASL, WDR43, WDR83OS, WIPF1, WSB1, XAF1, XBP1, YAP1, YBX1, YBX3, YKT6, YWHAE, YWHAH, YWHAQ, ZC3H13, ZEB2, ZFAND5, ZFP36, ZFP36L1, ZFP36L2, ZKSCAN1, ZMAT3, ZNF106, ZNF704, ZNF706, ZNFX1, ZNHIT1, ZYX

Column: ADVS-13-e14502-s003.csv--Unnamed_7
Genes (1402): A2M, ABL2, ACP1, ACSL3, ACTB, ACTG1, ADA2, ADAP2, ADAR, ADGRE5, ADGRG1, ADORA2A, AEBP1, AHCY, AHCYL2, AHR, AIF1, AKAP12, AKNA, AKR1A1, ALDH2, ALDOA, ALG5, ALOX5AP, AMD1, ANO6, ANTXR2, ANXA1, ANXA2, ANXA5, ANXA6, ANXA7, AOC1, AP1B1, AP1S2, AP2S1, AP3D1, APLP2, APOBEC3C, APOBEC3G, APOC1, APOD, APOE, APOL6, APP, APPL1, ARCN1, ARF4, ARFGAP3, ARHGAP18, ARHGAP22, ARHGAP5, ARHGEF2, ARHGEF3, ARL4C, ARPC1A, ARPC1B, ARPC3, ARPC5, ARPP19, ARRB2, ARSA, ASAH1, ASAP1, ASPH, ATF4, ATF5, ATG3, ATOX1, ATP1A1, ATP1B1, ATP1B3, ATP2A2, ATP5F1A, ATP5F1B, ATP5MC2, ATP5MC3, ATP5ME, ATP5MF, ATP5MJ, ATP5PF, ATP5PO, ATP6AP1, ATP6AP2, ATP6V0B, ATP6V0C, ATP6V0E1, ATP6V1B2, ATP6V1F, ATRAID, AZIN1, B4GALT1, BACC1, BACE2, BANK1, BASP1, BAZ1A, BCAN, BCAP31, BCL11A, BCL2A1, BCL2L11, BCL2L14, BCL9L, BEX3, BHLHE40, BIRC2, BIRC3, BLNK, BLVRA, BMP2K, BNIP3L, BPNT2, BRI3, BSCL2, BSG, BTG1, BTG2, BTN3A2, BUD23, BUD31, BZW2, C11orf24, C12orf57, C19orf53, C1QA, C1QB, C1QBP, C1orf162, C1orf21, C3AR1, C5AR1, C6orf62, C8orf33, CABLES1, CALD1, CALHM6, CALM2, CALR, CALU, CANX, CAPG, CAPZA2, CAPZB, CARD16, CASP1, CASP7, CAST, CAV1, CAV2, CBX1, CBX3, CCDC142, CCDC186, CCDC50, CCDC69, CCDC88A, CCL19, CCL22, CCL5, CCNB1IP1, CCND1, CCND2, CCNG1, CCNG2, CCR1, CCR2, CCR5, CCR7, CCT2, CCT3, CCT4, CCT6A, CCT7, CD14, CD163, CD2, CD200, CD22, CD247, CD27, CD274, CD300A, CD37, CD38, CD3D, CD3E, CD3G, CD4, CD40, CD44, CD46, CD48, CD52, CD59, CD63, CD68, CD69, CD7, CD74, CD79A, CD79B, CD81, CD83, CD84, CD86, CD8A, CD9, CD93, CD96, CDC42, CDH19, CDK2AP1, CDK4, CDK6, CDKN1A, CEBPB, CEBPD, CELF2, CEP350, CERS6, CFD, CFLAR, CFP, CHCHD10, CHCHD2, CHCHD6, CHD3, CHD6, CHMP3, CHP1, CIRBP, CKAP4, CLCN3, CLEC2B, CLEC7A, CLIC2, CLPTM1L, CLTC, CMTM6, CNDP2, CNIH4, CNP, CNPY2, CNPY3, COL1A2, COL6A1, COPE, COPS6, CORO1A, COTL1, COX20, COX5A, COX5B, COX6C, COX7A2, COX7A2L, COX8A, COXFA4, COXFA4L2, CPEB4, CPNE5, CPVL, CREB3L2, CREG1, CRELD2, CRIP1, CRIP2, CRTAP, CRYAB, CSDE1, CSF1R, CSF2RA, CSNK1E, CSNK2A2, CST3, CST7, CSTA, CSTB, CTDSP2, CTHRC1, CTNNA1, CTNNB1, CTSA, CTSB, CTSC, CTSD, CTSH, CTSK, CTSL, CTSS, CTSW, CUTA, CXCL10, CXCL13, CXCL16, CXCL9, CXCR4, CXCR6, CXXC5, CYB561A3, CYB5R3, CYBA, CYBB, CYC1, CYRIA, CYRIB, CYTH1, CYTIP, DAB2, DAD1, DAPP1, DBI, DBNL, DCAF6, DCT, DCUN1D5, DDOST, DDT, DDX1, DENND2D, DENND5A, DENND5B, DERL1, DERL3, DNAJA1, DNAJB1, DNAJB11, DNAJB6, DNAJB9, DNAJC1, DNAJC3, DPYSL2, DRAP1, DSE, DST, DSTN, DTX3L, DUSP1, DUSP2, DUSP4, DUSP5, DUSP6, DYNLL2, EAF2, EBI3, EDEM1, EDF1, EDNRB, EEF1A1, EEF1B2, EEF1D, EEF2, EFHD2, EI24, EIF1, EIF1AX, EIF2AK1, EIF2AK2, EIF3B, EIF3D, EIF3E, EIF3H, EIF3I, EIF3K, EIF3L, EIF3M, EIF4B, EIF4G2, EIF4H, EIF5, EIF5A, EIF5B, EIF6, ELF1, ELL2, ELOC, EMB, EMC10, EMC4, EMC7, EMILIN2, EMP1, EMP3, ENAH, ENG, ENO1, ENY2, EPSTI1, ERBB3, ERGIC2, ERGIC3, ERICH1, ERLEC1, ERP29, ESYT2, ETS1, ETV1, ETV3, ETV5, ETV6, EVI2A, EVI2B, EVL, EZR, F11R, F13A1, FAAP20, FABP7, FAM3C, FBH1, FBL, FBXL18, FBXO32, FBXO7, FBXW5, FBXW7, FCER1G, FCGR1A, FCGR2A, FCGR2B, FCGR3A, FCGRT, FCHSD2, FCMR, FCN1, FCRL5, FCRLA, FGL2, FGR, FIS1, FKBP11, FKBP1A, FKBP2, FKBP5, FKBP9, FLOT1, FLOT2, FLT3, FMN1, FN1, FNBP1, FNDC3B, FOS, FPR1, FPR3, FSCN1, FSTL1, FTH1, FTL, FXR1, FYB1, FYN, FYTTD1, GABARAPL2, GABBR1, GADD45B, GAPDH, GAS6, GAS7, GBP1, GBP2, GBP4, GBP5, GDF15, GDI2, GGA2, GGCT, GIMAP4, GIMAP5, GIMAP7, GLCCI1, GLIPR1, GLIPR2, GLO1, GLS, GLUL, GM2A, GNAI2, GNAS, GNB2, GNG12, GNG5, GNG7, GNL3, GNLY, GNS, GPAA1, GPBP1, GPI, GPM6B, GPNMB, GPR137B, GPR157, GPR183, GPR37, GPX1, GPX4, GRB2, GRINA, GRK3, GRN, GRSF1, GSN, GSTO1, GSTP1, GUK1, GUSB, GZMA, GZMB, GZMH, GZMK, H1-0, H1-10, H1-2, H2AZ1, H2BC12, H6PD, HCK, HCST, HDAC2, HDDC2, HDGF, HDLBP, HERC5, HERPUD1, HEXB, HIF1A, HIGD2A, HINT1, HLA-DMA, HLA-DMB, HLA-DOA, HLA-DPA1, HLA-DPB1, HLA-DQA1, HLA-DQB1, HLA-DRA, HLA-DRB1, HLA-DRB5, HLA-F, HM13, HMG20B, HMGA1, HMGB1, HMGB2, HMGN3, HNRNPAB, HSBP1, HSD17B12, HSF1, HSH2D, HSP90AA1, HSP90AB1, HSP90B1, HSPA1A, HSPA1B, HSPA5, HSPA8, HSPB1, HSPD1, HSPE1, HSPE1-MOB4, HSPH1, HVCN1, HYOU1, ICAM1, ICOSLG, ID2, IDO1, IER2, IER3, IFI16, IFI27, IFI30, IFI44, IFI44L, IFI6, IFIT1, IFIT3, IFITM1, IFITM2, IFITM3, IFNAR1, IFNAR2, IFNGR1, IFNGR2, IGFBP2, IGFBP3, IGFBP5, IGSF3, IGSF6, IL13RA1, IL2RB, IL2RG, IL32, IL4I1, IL6R, IL7R, IMPDH2, IPO5, IPO7, IRF1, IRF2BP2, IRF4, IRF7, IRF8, ISG15, ISG20, ITGAL, ITGB1BP1, ITGB2, ITM2A, ITM2B, ITM2C, JAK1, JCHAIN, JTB, JUN, JUNB, KCNN3, KCTD12, KDELR1, KDELR2, KDM2B, KDM3A, KDSR, KHDRBS1, KHSRP, KIF2A, KLF2, KLF6, KLRD1, KLRK1, KMT5B, KRT10, LAD1, LAG3, LAIR1, LAMP1, LAMP2, LAMP3, LAMTOR1, LAMTOR4, LAMTOR5, LAP3, LAPTM4A, LAPTM4B, LAPTM5, LASP1, LAT, LAX1, LCK, LCP1, LCP2, LDHA, LDHB, LGALS1, LGALS2, LGALS3, LGALS3BP, LGALS9, LILRA4, LILRA6, LILRB2, LIMCH1, LIME1, LIMS1, LITAF, LMAN1, LMAN2, LMNA, LMNB1, LPIN2, LRP1, LRPPRC, LRRC25, LRRD1, LRRFIP1, LSM4, LSM5, LSP1, LST1, LTA4H, LTAP1, LTB, LY6E, LY75, LY75-CD302, LYN, LYST, LYZ, MACROH2A1, MAFB, MAGED1, MAGED2, MALT1, MAN1A1, MAN2B1, MANF, MAP2K2, MAP3K13, MAP3K14, MAP4, MAP4K4, MAPKAPK2, MARCKSL1, MCAM, MCFD2, MCL1, MDH2, MDK, MED13L, MEF2C, MET, METRNL, METTL9, MFF, MFSD1, MFSD12, MGAT1, MGLL, MGP, MGST3, MIA, MICAL1, MIF, MIMS2, MITF, MLANA, MLEC, MMP2, MNDA, MOB1A, MORF4L2, MPEG1, MRFAP1, MRPL21, MRPL33, MRPL51, MRPS24, MRPS33, MS4A1, MS4A4A, MS4A6A, MS4A7, MSR1, MT2A, MTCH2, MTDH, MTPN, MVP, MX1, MX2, MYC, MYCBP2, MYDGF, MYL12A, MYL6, MYO10, MYO1G, MYO5A, MZB1, MZT2B, NABP1, NAGK, NAMPT, NANS, NAP1L1, NAV1, NAXE, NCCRP1, NCF2, NCOA4, NDE1, NDRG1, NDUFA11, NDUFA5, NDUFAF3, NDUFAF8, NDUFB2, NDUFB4, NDUFB7, NDUFB9, NDUFC1, NDUFC2, NDUFS3, NDUFS5, NDUFS8, NDUFV1, NECAP2, NEDD4L, NELFE, NENF, NET1, NFE2L2, NFIA, NFKB1, NFKBIA, NHP2, NIBAN1, NINJ1, NKG7, NME1, NME1-NME2, NMI, NMRK1, NMT1, NOL7, NOP53, NOP56, NPC2, NPM1, NR4A3, NRP2, NSG1, NT5C3A, NUB1, NUCB2, NUCKS1, NUCLEOLIN, NUDT3, NUP62, NXPE3, OAS1, OAS2, OAS3, OASL, OAZ1, OGFRL1, OPN3, OPTN, ORAI2, OS9, OSBPL1A, OST4, OSTC, OSTF1, P4HA1, P4HB, PABPC1, PABPC4, PAICS, PAK1, PALM2AKAP2, PARP14, PARP8, PARP9, PBXIP1, PCBP1, PCDH7, PDAP1, PDCD5, PDIA3, PDIA4, PDIA6, PDK1, PEA15, PEBP1, PEG10, PFN1, PGK1, PGRMC1, PHB2, PHC2, PHF11, PHLDA1, PICALM, PIGT, PIK3AP1, PIK3IP1, PILRA, PIM2, PIM3, PITPNA, PKM, PLAAT4, PLAC8, PLAUR, PLCG2, PLD3, PLEK, PLEKHO1, PLIN2, PLIN3, PLOD3, PLP1, PLP2, PLPP5, PLSCR1, PLTP, PLXDC2, PLXNC1, PMEL, PMP22, PNRC1, POGLUT1, POLR1D, POLR2E, POLR2I, POLR2J, POLR2K, POLR2L, POSTN, POU2AF1, POU2F2, PPA1, PPDPF, PPFIBP1, PPIA, PPIB, PPM1K, PPP1R14B, PPP2R5C, PPT1, PRAME, PRCP, PRDM1, PRDX1, PRDX2, PRDX4, PRDX6, PREX1, PRF1, PRKAR2A, PRKCB, PRKCH, PRKCSH, PRRC2C, PSAP, PSMA2, PSMB4, PSMB5, PSMB9, PSMD8, PSME1, PSME2, PTAFR, PTDSS1, PTK2B, PTMS, PTP4A1, PTPN1, PTPN2, PTPN6, PTPRCAP, PTPRE, PTPRZ1, PTTG1IP, PUF60, PYCARD, PYURF, QKI, RAB10, RAB11A, RAB13, RAB1A, RAB27A, RAB29, RAB2A, RAB31, RAB6A, RAB7A, RAB8B, RAB9A, RABAC1, RAC1, RALA, RALGPS2, RAP2B, RARRES2, RASSF2, RASSF4, RASSF5, RBM3, RBPJ, RDX, REL, RELB, REPIN1, RESF1, RFTN1, RFX5, RGS1, RGS10, RGS19, RGS2, RHEB, RHOA, RHOBTB3, RHOG, RHOQ, RIPOR2, RNASE1, RNASE6, RNASET2, RNF130, RNF149, RNF19B, RNF213, RNH1, RO60, ROCK2, ROMO1, RPL10, RPL10A, RPL12, RPL13A, RPL14, RPL15, RPL17, RPL18, RPL18A, RPL22, RPL22L1, RPL23A, RPL24, RPL29, RPL3, RPL32, RPL36, RPL37A, RPL4, RPL5, RPL7L1, RPL8, RPL9, RPLP0, RPN1, RPN2, RPS10, RPS12, RPS15, RPS16, RPS17, RPS18, RPS19, RPS2, RPS20, RPS21, RPS23, RPS25, RPS27, RPS27A, RPS27L, RPS28, RPS3, RPS3A, RPS4Y1, RPS5, RPS7, RPS8, RPS9, RPSA, RRAGC, RRBP1, RSAD2, RSRP1, RTN4, RUFY3, RUNX3, S100A1, S100A10, S100A11, S100A13, S100A16, S100A4, S100A6, S100A8, S100A9, S100B, SAMD9, SAMD9L, SAMHD1, SAMSN1, SARAF, SAT1, SBDS, SBNO2, SCARB2, SCD, SDC1, SDC3, SDCBP, SDF2L1, SEC11A, SEC11C, SEC13, SEC14L1, SEC31A, SEC61A1, SEC61B, SEC61G, SEC62, SEC63, SEL1L, SEL1L3, SELENOK, SELENOS, SELENOW, SELL, SEM1, SERF2, SERP1, SERPINA1, SERPINB1, SERPINE2, SERPINF1, SERPING1, SERPINH1, SERTAD2, SESN3, SF3B6, SFT2D1, SGCE, SGK1, SH3BGRL, SHISA5, SIAH2, SINHCAF, SIRPA, SKAP2, SKP1, SLA, SLAMF6, SLAMF7, SLC11A1, SLC15A3, SLC16A3, SLC1A4, SLC1A5, SLC25A3, SLC25A5, SLC2A1, SLC2A3, SLC38A10, SLC38A2, SLC39A6, SLC3A2, SLC44A1, SLC6A8, SLC8A1, SLCO5A1, SLFN5, SLIRP, SMARCA4, SMARCC1, SMCHD1, SMIM14, SMIM30, SMS, SNCA, SND1, SNN, SNRPD2, SNRPE, SNU13, SNX11, SNX3, SNX6, SOD1, SOD2, SORT1, SOX10, SOX4, SP100, SP110, SPARC, SPARCL1, SPATS2, SPCS1, SPCS2, SPCS3, SPI1, SPIB, SPN, SPOCK2, SPOP, SPP1, SPPL2A, SPRY2, SPRY4, SPTBN1, SQSTM1, SRGN, SRM, SRP72, SRPRA, SRPRB, SRPX, SSBP1, SSR1, SSR2, SSR3, SSR4, ST13, ST3GAL5, ST3GAL6, ST6GAL1, ST6GALNAC4, ST8SIA4, STAB1, STARD7, STAT1, STAT2, STK17A, STK4, STMN1, STMP1, STOM, STT3A, STX7, STXBP1, SUB1, SULF2, SUMF2, SWAP70, SYAP1, SYK, SYNE2, SYNGR1, SYNGR2, SYNPO, SYNPO2, SYPL1, TAF1D, TAGLN2, TALDO1, TANK, TAOK3, TAP1, TAPBP, TAX1BP1, TBC1D10C, TBC1D4, TBC1D7, TBC1D9B, TBCA, TBXAS1, TCEAL4, TCEAL9, TCF3, TCF4, TCF7, TENT5C, TFAP2A, TFG, TFRC, TGFBI, TGOLN2, THEMIS2, TIFAB, TIGIT, TIMM13, TIMP1, TIMP2, TIMP3, TKT, TM9SF2, TMCC3, TMCO1, TMED10, TMED2, TMED4, TMED9, TMEM123, TMEM147, TMEM14C, TMEM176A, TMEM176B, TMEM205, TMEM208, TMEM230, TMEM248, TMEM258, TMEM59, TMEM87A, TMSB10, TMT1A, TMX4, TNFAIP2, TNFAIP3, TNFRSF17, TNFRSF1A, TNFRSF1B, TNFSF10, TNFSF13, TNFSF13B, TOMM20, TOMM6, TOMM7, TOP1, TOP1MT, TPD52, TPI1, TPM3, TPM4, TPP1, TRAF1, TRAFD1, TRAM1, TRIB1, TRIB2, TRIM2, TRIM22, TRIM28, TRIP10, TRIP6, TSC22D1, TSC22D3, TSN, TSPAN13, TSPAN3, TSPAN31, TSPAN33, TSPO, TTC3, TUBA1A, TUBA1B, TUBA1C, TUBB, TUBB4B, TUBB6, TWF1, TXN, TXNDC11, TXNDC15, TXNIP, TXNL4A, TYMP, TYR, TYROBP, UBE2E3, UBE2H, UBE2J1, UBE2L6, UBE2M, UBE2R2, UBL3, UBL5, UBXN6, UFC1, UFM1, UGCG, UNC93B1, UPP1, UQCC5, UQCR11, UQCRB, UQCRH, UQCRQ, USO1, USP12, USP22, UTRN, UVRAG, VAMP3, VAMP8, VASP, VAT1, VCAN, VDAC2, VEGFA, VEGFB, VGF, VIM, VKORC1, VMP1, VOPP1, VPREB3, VPS35, VSIG4, VSIR, WARS1, WASL, WDR43, WDR83OS, WIPF1, WSB1, XAF1, XBP1, YAP1, YBX1, YBX3, YKT6, YWHAE, YWHAH, YWHAQ, ZC3H13, ZEB2, ZFAND5, ZFP36, ZFP36L1, ZFP36L2, ZKSCAN1, ZMAT3, ZNF106, ZNF704, ZNF706, ZNFX1, ZNHIT1, ZYX
